Source: Rummagene, which extracts columns of genes from supplementary tables. Genes are given as human symbols even where the study used another organism, and not in the table's order.

Genes (623): ABCA5 ACADSB ADAMDEC1 ADGRA3 ADGRL2 ADORA2A AFF3 AGGF1 AICDA AK9 AKAP12 ALCAM ALDOC ALMS1 ALPK2 ANKRD50 ANO3 ANTXR2 APBA1 APBB1IP ARB2A ARHGAP18 ARHGAP21 ARHGAP24 ARHGAP29 ARHGDIB ARHGEF28 ARHGEF40 ARID2 ARL14 ARL6 ASAH2B ASF1A ASS1 ATF5 ATP1B1 ATPAF1 ATXN7L1 AUTS2 B4GALT6 BAMBI BASP1 BCAS1 BCHE BCL11A BCL2A1 BCL2L11 BCOR BEND4 BEX3 BICD1 BNIP3 BTNL9 C1orf54 CA9 CACHD1 CACNA1D CADM1 CALHM6 CAMK4 CAV1 CCDC106 CCDC34 CCDC91 CCL17 CCL2 CCNO CCR4 CD109 CD200R1 CD24 CD40 CD44 CD80 CDC42EP3 CDH8 CDIN1 CDK14 CDK5RAP2 CDKN2A CDKN2C CEP15 CEP70 CEP78 CFAP70 CFD CGAS CHD6 CHN2 CHPT1 CHRNA6 CHST15 CHST2 CHST4 CHST7 CIBAR1 CKAP4 CLCN5 CLIC2 CNTLN COBLL1 COL22A1 COL6A1 CORO1C COX16 CPNE4 CREM CSRP2 CSTA CTBP2 CTHRC1 CTPS2 CTSH CTSS CTTN CX3CL1 CXCL10 CXCL12 CYB5R2 CYP1B1 CYP4Z1 CYRIA CYSLTR1 CYTH3 DAPK1 DAPP1 DBN1 DCBLD2 DCDC2 DDR2 DDX43 DENND2C DENND4A DENND5B DHCR24 DNAI3 DNAJC15 DNAJC5B DOCK10 DUSP4 DYNC2LI1 DZIP3 EDN2 EDNRA EEF1A2 EEIG2 EFNA4 EFNA5 EFNB2 EIF3H EML4 ENKD1 ENPP1 ENPP3 EPB41L4B EPDR1 EPHB1 EPSTI1 ERAP2 ERC2 ERI1 ERO1B ETNK1 EVI5 FABP6 FAM120C FAM13A FAM169A FAM171A1 FAM43A FAM9C FAXC FBXL17 FCGR2B FERMT2 FES FGF11 FGF13 FILIP1L FLVCR1 FLVCR2 FNBP1 FNBP1L FOXC1 FOXD1 FOXP2 FUNDC1 FZD1 FZD2 FZD6 FZD7 G2E3 GALC GALM GAMT GAP43 GAS2L3 GATA3 GBP5 GCNT2 GCSH GJC1 GLI3 GLIS2 GNA15 GNG11 GNG2 GPATCH2 GPR107 GRAMD2B GRSF1 GSPT2 GTSF1 GXYLT2 HACD1 HDGFL3 HEBP1 HECTD2 HEPH HERC3 HGF HHAT HIVEP3 HNRNPD HOMER2 HOMER3 HOXA10 HOXA7 HOXC4 HOXC6 HSD17B12 HSDL1 HSPB1 ID1 IFIT2 IFIT3 IFIT5 IFT74 IGSF3 IL13RA1 IL5RA IL6 INHBE INSM1 IPO11 IRS2 ISM1 ISX ITM2C JAG1 JAK2 JAKMIP2 JAM3 JAML JAZF1 JDP2 JRK JUP KAZN KCNK9 KCNMB4 KCNN2 KHDRBS3 KIAA0930 KIAA1217 KISS1R KITLG KIZ KLF3 KRT7 KSR2 KYNU L3MBTL3 LACTB LACTB2 LAMP3 LARP6 LEF1 LHFPL6 LIMA1 LMCD1 LOC728392 LONRF3 LRRC32 LSAMP LTA LTBP4 LY75 LY96 LYSMD4 MACROD2 MAF MAGEA1 MAGEA3 MAGEA4 MAGEB1 MAGEB2 MAGED1 MAGEE1 MAGEH1 MALT1 MAP3K7CL MAP7D2 MARCKS MARCKSL1 MBTPS2 MCOLN2 MDFIC MEIS1 MELTF MEST MFSD1 MGAT5 MGLL MGMT MICAL3 MID1 MITF MKKS MLF1 MNX1 MOB3B MSRA MST1R MSX1 MTARC2 MTERF1 MTSS1 MVB12B MX1 MX2 MYBPC2 MYO3B NAP1L3 NAV2 NBEA NCF2 NDST4 NEDD9 NEK6 NETO2 NFATC2 NFIA NID2 NIM1K NIPA1 NIPSNAP3A NME7 NPAS3 NR2F1 NR2F2 NR3C1 NRG2 NRIP1 NRN1 NRP2 NRTN NUDT7 NXN OGFRL1 PAIP1 PAOX PARM1 PAX9 PBX1 PCDH9 PCGF5 PCLO PCM1 PDCL PDE4A PDE4B PDGFRA PDGFRL PDHA1 PDK3 PDP1 PEG10 PFKP PHACTR3 PHLDA3 PIEZO2 PIGN PIN4 PIP5K1B PLA2G4A PLEKHA1 PLPP3 PLPP4 PLS3 PLXNB2 PLXNC1 PMP22 PODXL POF1B POLA1 POLR2A POU2AF1 POU3F3 POU4F1 PPFIBP2 PPM1F PPM1L PPP1R26 PPP3CB PRAC1 PRAME PRKAR2B PRKCA PRMT6 PSMG4 PSPH PTGER4 PTPN3 PTPRF PTPRG PTPRK PTPRM PTPRR PTPRS PUS10 PXMP2 PYCARD QKI QPRT RAB13 RAB21 RAB30 RALGAPA2 RASSF2 RBBP9 RBM8A REL REPS2 RFESD RFX3 RGS1 RGS13 RGS2 RHOBTB3 RHOH RHOQ RIMKLB RIN2 RIPOR2 RNASET2 RNF125 RNF144B RNLS ROBO1 ROBO2 RORA RPS4Y1 RPS6KA2 RRAD RRAGD RRAS2 RSPH1 RSU1 RTL8A RWDD3 RXRA SAMSN1 SC5D SCRIB SELENOM SEMA6A SEPHS1 SERPINB9 SERPINE2 SESN3 SGK1 SH3KBP1 SHB SHTN1 SIMC1 SIX4 SLC16A10 SLC1A4 SLC22A23 SLC22A4 SLC25A13 SLC25A46 SLC26A9 SLC2A13 SLC2A5 SLC2A6 SLC43A3 SLC9A7 SMARCA2 SNX18 SNX20 SNX7 SOCS6 SORL1 SOS1 SOX4 SPAG16 SPIB SPINT2 SPP1 SPRED1 SQLE SSBP2 SSH1 ST13 ST8SIA1 STXBP6 SUDS3 SULF1 SV2C SYBU SYNJ2BP SYT11 SYTL2 TACC2 TAMM41 TANC1 TATDN3 TBX3 TCEAL1 TCEAL3 TCEAL8 TCEAL9 TCF12 TCF4 TCF7 TEAD1 TENM2 TESK2 TET2 TEX15 TFEC TFPI2 THEMIS THNSL1 TKTL1 TLE1 TLE4 TMEM100 TMEM220 TMEM45A TMEM9 TMPRSS3 TMTC1 TNF TNFAIP6 TNFSF9 TNRC6B TOGARAM1 TP53INP1 TPPP TRIM59 TRIP6 TRIQK TSC22D1 TSPAN7 TSPYL4 TSPYL5 TTC39A TUBB2B TUBB6 TVP23A TXNIP UBASH3A UBE2E2 UBE2Q2 ULBP2 UNC13C UPB1 UPRT USP51 USP6NL UST VAMP8 VASH2 WARS2 WASF1 WDR11 WDSUB1 WWC3 WWOX WWTR1 XAF1 XK YME1L1 YOD1 YPEL3 ZBED3 ZBTB10 ZBTB8A ZCCHC18 ZDHHC11 ZDHHC21 ZFHX3 ZFP69B ZKSCAN4 ZNF14 ZNF140 ZNF19 ZNF226 ZNF260 ZNF280B ZNF280C ZNF32 ZNF331 ZNF354A ZNF420 ZNF432 ZNF503 ZNF529 ZNF532 ZNF558 ZNF559 ZNF567 ZNF615 ZNF700 ZNF721 ZNF765 ZNF84 ZNF91 ZSCAN30 ZXDB
Column: oncotarget-09-14338-s003.xls-Sheet1-Gene
Caption: genes and selected promising candidates for detailed analyses including MSX1, BCL11A, SPIB, and BCL2L11/BIM (**Supplementary Table 2**)

Genes (579): ACSS2 ACVR1C ADA ADAM8 ADCY1 ADD2 ADGRD1 ADGRE1 ADRB2 AGT ALG9 ALKAL2 AMOTL1 ANKRD18A ANKRD2 ANKRD28 ANKRD44 APBB2 APOBEC3G APOL3 APOL4 APOL6 APP AQP11 AQP3 ARHGAP30 ARHGEF7 ARID5A ARL4A ARL8B ARSG ASAP2 ASPHD2 ATL1 ATP8B3 ATP8B4 B4GALT1 BAIAP2L1 BCAP29 BCL3 BHLHE40 BLK BMAL2 BRWD1 C9orf72 CACNA2D2 CARD8 CASP4 CAST CASZ1 CATSPER1 CAVIN3 CCDC3 CCNA1 CCND2 CD160 CD2 CD22 CD226 CD247 CD48 CD53 CDC42 CDH17 CDH19 CDKN2D CEBPB CELF2 CEP164 CFAP126 CFAP96 CFI CFLAR CFTR CHD2 CHST11 CHSY1 CIMAP2 CISH CITED2 CLEC16A CLEC2D CLK1 CMBL CNIH4 COL15A1 COL21A1 COL4A3 COL4A4 COL6A3 COL6A5 COPG2 CORO1A COXFA4L3 CPEB4 CPQ CRACD CRAT CRISPLD1 CRY1 CSF1R CSF2RB CSGALNACT2 CST3 CTH CXADR CYP19A1 CYP3A5 CYTIP DDX6 DDX60 DEAF1 DEF6 DENND1C DENND6B DGKE DIAPH2 DIXDC1 DLGAP4 DMRT2 DNAAF9 DOCK11 DOCK5 DOCK8 DPP4 DPY19L1 DPYSL3 DRC9 DUSP18 DUSP5 EAF2 EDEM1 EFEMP2 EHD4 EHHADH EIF2AK4 ELF1 ELK3 ELOVL7 EMP1 ENDOD1 ENO1 ENPP2 ENPP4 ERGIC3 ESYT2 ETS1 EVA1A EVL FAM167A FARS2 FBXL13 FBXO32 FBXO6 FBXO8 FDXACB1 FGF18 FGF9 FLI1 FLOT1 FMNL1 FMNL2 FN1 FNIP2 FOSL2 FRMD4B FURIN FUT7 FXYD5 FYRD1 G0S2 GAD1 GADD45A GADD45G GALNT12 GALNT14 GALNT3 GATM GBP2 GIMAP2 GJA1 GLB1L3 GLUL GMFG GMIP GNAL GNAQ GPAT2 GPR15 GPR157 GPR160 GPR18 GPR84 GRAMD1C GRK2 GSDME GSTO1 GYG1 GZMB GZMH H1-2 H2AC25 H2AC6 H2BC12 H2BC17 H2BC5 H2BC9 H3C10 HACD4 HAVCR2 HBEGF HCLS1 HDAC4 HDIP1 HECW2 HELZ2 HEMK1 HERC5 HES1 HEY2 HHLA2 HIPK2 HLX HMGA2 HOPX HOXB2 HOXB9 HPCAL1 HPGD HS3ST3B1 HSD17B11 HSPH1 IAH1 IER3 IFI16 IFI35 IFITM1 IFITM2 IFITM3 IFNG IGF1R IGF2BP2 IGFBP3 IL10RA IL12RB1 IL12RB2 IL1RN IL20RB IL22 IL26 IL2RA IL2RB IL31RA IL6R IL7 ILRUN IMPA2 ING3 IQGAP2 IRAK2 IRF5 IRF7 ITGA4 ITGAV ITGAX ITGB3 ITGB7 ITM2B ITPR1 ITPR3 ITPRIPL1 ITPRIPL2 JADE2 JHY JMY KALRN KANK1 KCNA3 KCNAB2 KCNK1 KCNK5 KCNN4 KHDRBS1 KIAA0040 KIF21B KIFAP3 KIR2DL4 KLF13 KLF7 KLHL14 KLHL2 KLHL24 KLHL32 KLHL6 KLRB1 KLRF1 KYAT3 LAIR1 LAMB3 LAT LAT2 LCP2 LDLRAP1 LEPR LGALS3 LGALS8 LIFR LIMD2 LIN7A LPA LPCAT2 LPL LRP12 LY6E MAL MAP1B MAP3K13 MAPK11 MAPKAPK2 MAST4 MB21D2 MBP MCC MCUB MDK MDM2 METRNL MFSD6 MICAL2 MID1IP1 MIIP MOCOS MPDZ MS4A4A MSRB3 MTUS1 MYO1E MYO1F MYO1G NCR1 NDRG1 NEFH NFIB NFKBIZ NGEF NKG7 NMU NOL3 NPEPL1 NR4A2 NRROS OAS1 OAS2 OPTN ORMDL3 OSBPL10 OSBPL1A OSBPL3 OSM OSMR OTUD5 OXNAD1 P2RY10 PALLD PANK2 PARP12 PARP15 PBX4 PCOLCE2 PDE4DIP PDLIM1 PEX5L PGAP1 PHLDA2 PHTF2 PIM1 PITPNC1 PLA2G2D PLAAT1 PLAAT3 PLAGL1 PLAUR PLEKHF2 PLOD2 PLSCR4 POMC POMZP3 PON2 POU2F3 PPARA PPP1R16B PPP2R2B PRDM1 PRDX2 PRF1 PRKAG2 PRKCH PROK2 PRRG4 PSD4 PTGIS PTPRA PTPRC PTPRN2 PVR PXDC1 PYGL QTMAN RAB11FIP5 RAB3D RAC2 RADX RARA RASAL3 RASGRP2 RASSF5 RBFOX2 RBPMS RCAN2 REEP6 RELL1 RFLNB RHOU RIGI RMI2 RNF144A RNF149 RNF19A RNF19B RNF43 ROBO3 ROR2 RPP25 RPS6KA5 RPS6KB1 RTF2 RUBCNL RUNX2 S100A11 S100A6 S1PR1 SAMD4A SAMD9 SATB1 SATB2 SCOC SEC14L1 SEL1L3 SELENOP SELPLG SERPINA1 SERPINB1 SESTD1 SEZ6L SFXN3 SGMS2 SH2D2A SH3BGRL3 SH3YL1 SIPA1L2 SIX1 SKAP1 SLC16A14 SLC16A6 SLC1A1 SLC1A5 SLC25A24 SLC26A4 SLC27A2 SLC27A6 SLC2A3 SLC35E4 SLC35G2 SLC36A4 SLC37A2 SLC38A9 SLC66A3 SMAD7 SMAGP SMIM10 SMIM3 SMIM43 SMPDL3A SMYD3 SOBP SOCS1 SOCS2 SOCS3 SOWAHC SOX13 SOX17 SP5 SPART SPEF2 SPINK6 SPOCK1 SPRY1 SPSB1 SQOR SSX2IP ST6GAL1 STAG3 STAT3 STAT5B STEAP1 STING1 STPG1 STRIP2 SUMO3 SUSD3 SYCE3 SYNE3 TCF3 TCN2 TENT5C TES TFAP2A TGFA TGFB1 TLE3 TM9SF4 TMEM106A TMEM65 TNFRSF10D TNFRSF1B TNFRSF8 TNFRSF9 TNPO3 TOP6BL TOX TPM4 TRABD TRABD2A TRAF3IP2 TRAK2 TRERF1 TRIM9 TRIR TSPAN12 TSPO TTC28 TTC38 TTC39C TTC7B TTLL7 TUBA4A TUBD1 UBL3 UCP2 UNC93B1 UPP1 USP25 USP53 UTS2B VGLL3 VMP1 VPS37A VWDE WIPF1 WIPI1 WNT3 WNT5B XYLT1 XYLT2 YBX3 YIPF4 YME1L1 ZEB2 ZFAND5 ZFP42 ZFYVE28 ZIC2 ZMIZ1 ZNF101 ZNF22 ZNF266 ZNF273 ZNF426 ZNF846
Column: oncotarget-09-14338-s002.xls-Sheet1-Gene
Caption: ligands/receptors known to activate JAK-STAT, namely IGF1, IFNG, IL2, IL6, IL7, IL12 and IL22 (**Supplementary Table 1**)

Paper: PMC5865674
